Paper: PMC6683462
Source: Rummagene, which extracts columns of genes from supplementary tables. Genes are given as human symbols even where the study used another organism, and not in the table's order.

Column: 12931_2019_1147_MOESM1_ESM.docx-0-Gene
Caption: There was no significant differences in the (baseline) day **1**  Table S1. Genes differentially expressed by prednisone at a FDR < 0.05 after adjusting for the total number of white blood cells and its differential cell count (day 3 versus day 1 in prednisone group). (DOCX 17 kb)
Genes (10): TPST1, PIGB, GALC, GZMB, NFKB2, WLS, PPP2R5C, DHRS9, VAT1, RARG

Column: 12931_2019_Article_1147.nxml--Gene
Caption: Twenty-seven patients (12.**4**)  Changes of gene expression level and their relationship to 1-year mortality in study 2HR [95% CI]CX3CR1C1orf21KLRD1S1PR5ADGRG5PRF1TGFBR3CYSLTR2NKG7DHRS9
Genes (10): PRF1, TGFBR3, S1PR5, ADGRG5, DHRS9, C1orf21, KLRD1, CYSLTR2, NKG7, CX3CR1

Column: 12931_2019_1147_MOESM3_ESM.docx-0-Gene
Caption: these 51 differently expressed genes in the adjusted analysis at a FDR < 0.05, **3**  Table S3. Fifty-one genes differentially expressed by prednisone at a FDR < 0.05 in study 1. (DOCX 18 kb)
Genes (51): SPON2, CEP78, KLRD1, SYTL2, FAM174A, PRF1, GZMA, RARG, NKG7, ASPH, TSPAN15, AMPD3, ID2, DHRS9, NCR1, ABCB1, GZMH, ADGRG5, MAST4, RASA3, GNLY, STXBP1, MILR1, GZMB, PDGFD, KLRF1, ABCC2, USP28, CYSLTR2, NR1D1, PIGB, NFKB2, ENO1, OSBPL5, SLAMF7, SYT2, C1orf21, PAG1, S1PR5, CX3CR1, SMPDL3A, CD36, WLS, TGFBR3, MFGE8, PER2, IKBKE, SYNE3, ADGRG1, ABI3, VAT1

Column: 12931_2019_1147_MOESM2_ESM.docx-0-Gene
Caption: control groups. However, in the prednisone arm, at day 3 and 5, there were 1**2**  Table S2. Genes differentially expressed by prednisone at a FDR < 0.05 after adjusting for the total number of white blood cells and its differential cell count (day 5 versus day 1 in prednisone group). (DOCX 16 kb)
Genes (17): ADGRG1, VAT1, SYT2, ID2, PRF1, SPON2, TGFBR3, KLRD1, SMAD7, CX3CR1, GZMB, PDGFD, CEP78, NPC1, NKG7, C1orf21, S1PR5

Column: 12931_2019_1147_MOESM5_ESM.docx-0-Gene
Caption: characteristics of patients are shown in Table 1. We used a FDR cutoff of 0.0**5**  Table S4. Genes replicated in the Rapid Transition Program (RTP) Cohort at a FDR < 0.05. (DOCX 16 kb)
Genes (32): VAT1, S1PR5, ADGRG5, SYNE3, C1orf21, PRF1, PIGB, ENO1, MILR1, CX3CR1, CEP78, GZMH, CYSLTR2, ADGRG1, ASPH, ABCB1, AMPD3, KLRD1, TGFBR3, PDGFD, SYTL2, WLS, FAM174A, PAG1, DHRS9, ABCC2, MFGE8, GNLY, GZMA, KLRF1, GZMB, NKG7
